Source: Rummagene, which extracts columns of genes from supplementary tables. Genes are given as human symbols even where the study used another organism, and not in the table's order.

Genes (422): ABRAXAS2, ACAP3, ACER2, ACTR6, ACVR1, ACVR1B, ADAM17, ADARB1, ADIPOR2, ADNP, AHI1, AKAP3, AKAP6, AKAP7, AKIRIN1, ALG9, ALMS1, ANAPC10, ANKAR, ANKMY1, ANKRD10, ANKRD11, AP2M1, AP3M1, ARB2A, ARHGAP8, ARHGEF12, ARID4B, ARIH2, ARMCX2, ARNT, ARPC4, ASB1, ASIC3, ASXL3, ATAD2B, ATL1, ATP11C, ATP13A1, ATP5MJ, ATP5PO, ATXN2, B3GAT1, B4GALT5, B9D2, BAX, BBS7, BCAS2, BCL7C, BCS1L, BICDL1, BIRC6, BORCS8-MEF2B, BTRC, C2orf80, C3orf18, CACNA1G, CAMKK1, CARD8, CARF, CBFA2T2, CCDC18, CCDC60, CCDC66, CCDC88A, CCDC90B, CCM2, CCNY, CDK14, CELF6, CENPK, CEP162, CEPT1, CES3, CFAP210, CIZ1, CLN6, CLPX, CNTN4, COA1, COL24A1, COPE, COX11, CPEB3, CREB3L4, CRYZL1, CSNK1A1, CSNK1D, CTBP2, CTDSPL2, CWF19L1, CXXC1, CYRIB, DAG1, DCTD, DDR1, DDX3X, DEF8, DEK, DENND3, DERL1, DESI2, DGUOK, DHRS11, DHRS12, DISP1, DLG4, DNAAF8, DNAH14, DOCK4, DOCK5, DPY19L2, DROSHA, DYRK1A, DZIP1, EDC3, EFCAB6, EHMT1, EIF3G, EIF4G3, ELMO2, ELOF1, ENTPD6, EPB41L2, EPM2A, ETFA, EYA1, FADS2, FAM135A, FAM149B1, FAM193A, FAM193B, FAM234A, FANCM, FAT3, FCF1, FDPS, FLT3LG, FNBP1, FSD1, FUT8, GABPB2, GALT, GLS, GMEB1, GNAS, GOLGA3, GPATCH8, GPC5, GPHN, GPR137B, GPSM2, GRIA2, GSN, GTF2IRD1, HACE1, HDAC10, HDAC3, HELZ, HINFP, HMGN3, HP1BP3, HPX, HSD11B1L, HSPE1-MOB4, IGSF9B, IMMP1L, INPP5B, INPP5F, INPP5K, INTS15, INVS, ITGA6, KDM2A, KDM5B, KIFC3, KIN, KMT2C, KRIT1, KYAT3, LARGE1, LARP1B, LEPROTL1, LIMCH1, LRCH3, LRPPRC, LRRC28, LRRC9, LUC7L3, LYRM1, MACROH2A1, MAGED1, MAGI2, MAPK15, MATR3, MBD2, MCCC1, MEAF6, MED25, MEIS1, MET, METAP1, MFSD11, MFSD8, MIA2, MINK1, MLLT10, MND1, MON2, MOSPD1, MPV17, MRPL21, MSI2, MTRF1, MVD, MXD4, MZF1, NAP1L1, NASP, NAXE, NCKAP5, NCOR2, NDUFS1, NEDD4, NEK1, NEK5, NELFA, NF1, NFYC, NME6, NPHP1, NR2C2, NRDC, NSRP1, NUDCD3, NUDT17, NUP98, OAS3, OGA, OXNAD1, PAFAH1B1, PAK3, PBX4, PDCD4, PDXK, PHC3, PHF1, PHTF2, PKN2, PLA2G3, PLXNB2, POFUT2, POLH, POLK, POLM, POLR2H, POM121, POSTN, PPIP5K2, PPP2R3C, PPP4R3B, PPP6R3, PRDM2, PRKACB, PRXL2A, PSD3, PSPH, PTGR2, PTK2, PTP4A2, PTPRA, PTPRN2, QTMAN, R3HCC1L, R3HDM1, RAB11FIP3, RAB34, RACGAP1, RACK1, RALGPS1, RALYL, RAP1A, RAPGEF6, RBBP5, RBCK1, RBFOX2, RBM17, RBM20, RBM5, RCBTB1, RCOR3, REPIN1, RERE, REXO2, RFC2, RHEB, RMI1, RNF10, RNF115, RNF185, RNF217, RNF38, RPL13A, RPS2, SCN8A, SDCCAG8, SDR39U1, SEMA4B, SEMA6C, SEMA6D, SFT2D1, SH3GLB2, SH3YL1, SHC2, SHLD2, SIRAL1, SKA2, SLC35E3, SLC38A9, SLCO5A1, SMAP1, SMARCC1, SMO, SMUG1, SNRPN, SOBP, SPTLC1, SREBF2, SRP19, SRRT, SSBP2, ST6GALNAC3, ST7, ST7L, STARD3NL, STAU2, STK39, STX8, SUCLG1, SUGCT, SUMO1, TAF9, TAOK1, TBL2, TCF7L1, TDP1, TEDC1, TFPI, TIMMDC1, TJAP1, TMBIM6, TMEM116, TMEM117, TMEM175, TMEM214, TMEM230, TMEM260, TMEM263, TMEM267, TMEM87B, TMEM94, TMUB2, TNKS, TOP3A, TOX3, TP53BP1, TP53I11, TPTEP2-CSNK1E, TRPM7, TSLIG1, TSPOAP1, TTBK2, TTLL9, TXNRD1, TYRO3, UBE2C, UBE2F, UBE2G1, UBE2K, UBTD2, UBXN4, USP10, USP13, USP4, VASH2, VPS13B, VPS26B, WDPCP, WDR6, WIPF1, WLS, WNK1, XPO1, XRRA1, YBX1, YEATS2, ZBTB20, ZCCHC7, ZCWPW1, ZCWPW2, ZDHHC3, ZEB2, ZFAND4, ZFP64, ZFYVE16, ZNF142, ZNF254, ZNF33A, ZNF417, ZNF423, ZNF462, ZNF487, ZNF561, ZNF571, ZNF638, ZNF655, ZNF674, ZNF684, ZNF691, ZNF708, ZNF772, ZNF83
Column: 41467_2025_67725_MOESM10_ESM.xlsx-MXE-GeneID; 41467_2025_67725_MOESM10_ESM.xlsx-MXE-geneSymbol

Genes (285): AAAS, ABCA1, ABCA7, ABCC10, ACADM, ACBD4, ACVR2B, ACYP2, ADAMTS7, ADCK5, ADGRL2, AEBP1, AEBP2, AFAP1, AK3, ALG3, ANKRD10, ANKRD13B, ANO8, ANXA5, AP1AR, AP1G1, ARHGEF1, ARHGEF19, ARMCX2, ARMCX6, ARRDC1, ASAP1, ASPH, ATG14, ATG4B, ATP9B, ATXN7L2, AVL9, B4GALNT1, B4GALNT4, BAK1, BCKDHB, C1orf35, CALCOCO1, CARMIL3, CCDC136, CCDC191, CCDC88A, CCDC88C, CCNL1, CCNT2, CCNYL1, CCZ1B, CD200, CDC20, CDIN1, CDK10, CDK11B, CENPC, CEP44, CHD2, CHMP4A, CLASRP, CLCN6, COL2A1, COL5A2, COL7A1, COQ9, CPEB1, CPLANE1, CPXM1, CREB3L4, CSNK1E, CUTA, CWF19L1, CYRIA, DENND6B, DGKQ, DGKZ, DMAC2L, DNAJC11, DNASE1L2, DNMT1, DNPEP, DROSHA, DYNC2H1, EGFL8, EIF2AK1, ELN, ELOC, EOLA2, EPHB6, ESPL1, FAM50A, FCHO1, FHIP2B, FHOD1, GARRE1, GBA1, GCNT4, GET3, GGCX, GIGYF2, GPSM3, GPX1, GRIN1, GSTM2, GTF3C1, GTPBP1, HADH, HAGH, HARS2, HDAC5, HDAC8, IFT172, IGSF9, INTS8, IPO7, KAT8, KATNB1, KCTD13, KCTD9, KIF3C, KIFC2, KLHL17, KSR1, KTN1, LARP1, LMBR1L, LMTK3, LRRC49, LRRIQ1, LSM14B, LTA4H, LYRM1, MAN2C1, MANBA, MAP2K4, MAP3K6, MAST2, MAZ, MDGA1, MDN1, MINPP1, MMP17, MRFAP1, MRPS34, MSTO1, MTA2, MTHFD1, MTMR4, MYL6, MYO1B, NAV1, NBAS, NBPF11, NBPF12, NCOR1, NDOR1, NDRG2, NDUFS3, NKD1, NPEPPS, NPRL3, OCRL, ORC5, OSGEP, OXSR1, PACS2, PARP12, PCCB, PCED1A, PCYOX1L, PDGFRB, PELP1, PHF3, PI4KA, PIGO, PIK3C2A, PIP4P1, PKP4, PLEKHH1, PNPLA6, POC5, POLE, POLR2E, POLR3F, PPAN-P2RY11, PPFIA1, PPOX, PPP1R12B, PPP1R16A, PPP1R21, PQBP1, PRMT3, PRPF39, PRRC2A, PRRG3, PSMC6, PSMD11, PTOV1, PTPN18, PYGB, RAB29, RAB35, RABGGTA, RANGRF, RBM23, RBM45, RCBTB1, RELCH, RGL2, RNF207, RNF216, RPN1, RPS6KA4, SAXO6, SCNM1, SCYL1, SEL1L, SEMA4G, SETD5, SFI1, SHPRH, SLC25A38, SLC29A1, SLC4A1AP, SLC6A8, SNAPC4, SNX19, SRPK3, STK11, STRIP1, STX12, STX16, SUCO, SYTL4, TAF1C, TBC1D16, TBC1D22B, TENT4A, TEPSIN, TFR2, TH, THBS3, THOC2, TLN2, TM7SF2, TMCO6, TMEM256, TNS3, TOM1, TOP2A, TOR1A, TPCN2, TPP1, TRABD, TRIM13, TRIM41, TRIM5, TRIO, TSPAN31, TUFM, TUSC3, TXNRD2, UBR4, VASP, VPS13C, VPS37D, VPS41, WASHC2C, WDFY3, WDR54, WDR7, WDR75, WIPI2, ZC3H18, ZCCHC4, ZDHHC3, ZFAND2B, ZKSCAN5, ZMAT3, ZNF197, ZNF248, ZNF335, ZNF561, ZNF627, ZNF75D, ZNRD2
Column: 41467_2025_67725_MOESM10_ESM.xlsx-RI-GeneID; 41467_2025_67725_MOESM10_ESM.xlsx-RI-geneSymbol

Genes (42): AASDH, ADAMTS13, ADGRB1, AHI1, ANKRD33B, ATG4A, ATG9A, BCS1L, CBFA2T2, CCDC7, CPNE5, CRTC1, DCAF8, DIP2A, DRC8, ENDOV, FSD1, HIGD1A, HROB, IFI27L1, KIF27, LARGE1, LLGL2, LPP, LYRM1, MAGI1, MAPDA, MFSD8, NCALD, NFASC, PLPP4, PRKAB2, QTGAL, RIC1, RNF24, SDCCAG8, SFI1, SRP19, TSN, URGCP, WDR27, ZNF573
Column: 41467_2025_67725_MOESM11_ESM.xlsx-ES-GeneID; 41467_2025_67725_MOESM11_ESM.xlsx-ES-geneSymbol

Genes (5): CASP8AP2, CHD9, ELP1, HDAC6, VPS52
Column: 41467_2025_67725_MOESM11_ESM.xlsx-A5SS-GeneID; 41467_2025_67725_MOESM11_ESM.xlsx-A5SS-geneSymbol

Genes (9): AAAS, ACSL4, AHI1, CCDC106, FLII, GGT7, HBS1L, NSFL1C, PRPF40A
Column: 41467_2025_67725_MOESM11_ESM.xlsx-A3SS-GeneID; 41467_2025_67725_MOESM11_ESM.xlsx-A3SS-geneSymbol

Genes (20): AHI1, ANKRD10, ARIH2, ATP5PO, BCS1L, COA1, DZIP1, FAM234A, FDPS, INPP5B, NELFA, POM121, R3HDM1, RALYL, RBCK1, SH3YL1, SIRAL1, SLCO5A1, SRP19, ZFAND4
Column: 41467_2025_67725_MOESM11_ESM.xlsx-MXE-GeneID; 41467_2025_67725_MOESM11_ESM.xlsx-MXE-geneSymbol

Genes (16): ATG4B, CWF19L1, DNAJC11, EOLA2, MSTO1, NBAS, NDOR1, PCCB, PCED1A, PHF3, PIGO, RPN1, SLC6A8, STK11, TUFM, ZNF627
Column: 41467_2025_67725_MOESM11_ESM.xlsx-RI-GeneID; 41467_2025_67725_MOESM11_ESM.xlsx-RI-geneSymbol

Genes (5): C3, C4A, C5, C6, PSMD1
Column: 41467_2025_67725_MOESM15_ESM.xlsx-Figure_4-Unnamed_13

Paper: PMC12847787 (part 5 of 5)
